Paper: PMC13708416
Gene lists read by software from the paper's tables and supplementary files (Rummagene). Names were converted to human gene symbols, whatever the organism studied; row order is not kept.

Column: v1.xml-Table_1-Formula; v1.xml-Table_2-Formula; v1.xml-Table_3-Formula; v1.xml-Table_4-Formula; v1.xml-Table_5-Formula; and 1 more
Genes (7): ATP5PF, F2, F3, F5, F7, F8, F9
